Source: Rummagene, which extracts columns of genes from supplementary tables. Genes are given as human symbols even where the study used another organism, and not in the table's order.

Genes (1405): ABCA12, ABCF2-H2BK1, ABHD17A, ABI1, ACAT2, ACIN1, ACSBG1, ACSS3, ACTA2, ACTC1, ACTL6A, ACTN1, ACTN4, ACYP1, ADARB2, ADCY4, ADGRA2, ADGRE3, ADH1B, ADORA2A, AFAP1L1, AFDN, AFMID, AGAP1, AGBL4, AGRN, AGTPBP1, AHNAK, AHRR, AIF1, AK2, AKAP12, AKAP6, AKAP8L, AKR1B1, ALDH16A1, ALDOA, ALKBH7, ALPK1, ALPK3, ANAPC11, ANK1, ANK2, ANKDD1A, ANKHD1, ANKHD1-EIF4EBP3, ANKRD11, ANKRD12, ANKRD28, ANKRD30B, ANKRD30BL, ANKRD36B, ANKRD61, ANKS1B, ANKUB1, ANOS1, ANTXR1, ANXA2, AP2S1, AP3D1, APLP2, APOO, APP, APPL1, APRT, ARF4, ARHGAP26, ARHGDIA, ARHGDIB, ARHGDIG, ARHGEF12, ARHGEF35, ARID1A, ARL10, ARL14EPL, ARL15, ARL17A, ARL17B, ARL4D, ARL6IP1, ARL6IP4, ARL6IP6, ARMH4, ARPC4, ARPC4-TTLL3, ARPIN-AP3S2, ASB14, ASCL2, ASIC2, ASIP, ATF3, ATF7-NPFF, ATG10, ATIC, ATN1, ATOX1, ATP13A3, ATP2B3, ATP5F1A, ATP5F1C, ATP5F1E, ATP5MC2, ATP5MF-PTCD1, ATP5MJ, ATP5MK, ATP5PD, ATP5PO, ATP6V0B, ATP6V0C, ATP6V1C2, ATP6V1G1, ATP8B1, ATRAID, AURKB, AUTS2, AXL, B2M, B3GNT4, BAG4, BAHCC1, BAIAP2L1, BAZ1B, BAZ2A, BBLN, BBS1, BCAP29, BCAS2, BCL10, BCL2L14, BCL2L2-PABPN1, BCL9L, BCOR, BEST1, BEX4, BEX5, BIVM-ERCC5, BLOC1S2, BMP2K, BMP6, BOD1L1, BOLA2, BRD4, BRK1, BTF3, BTG2, BUB3, C11orf65, C12orf57, C12orf60, C18orf32, C19orf53, C1orf105, C1orf174, C1orf56, C3orf49, C4orf51, C9, CA10, CACNA1C, CACNA2D3, CADM2, CALML4, CAND2, CAPN12, CAPZA1, CAVIN1, CBL, CBR4, CBX3, CCDC144A, CCDC158, CCDC30, CCDC39, CCDC80, CCDC85A, CCDC85C, CCDC9, CCNB1IP1, CCNG1, CCNYL1, CCSER1, CCT7, CCZ1, CD24, CD63, CD72, CD93, CD96, CDC26, CDC37, CDC42, CDC42BPA, CDC42BPB, CDC42SE1, CDH4, CDK11A, CDK11B, CDK14, CDK4, CDK5RAP3, CDKN1C, CDYL, CENPX, CEP170B, CEP295NL, CEP350, CFAP298-TCP10L, CFAP68, CFI, CFL1, CGNL1, CHADL, CHCHD5, CHD1L, CHD2, CHD3, CHD4, CHMP4A, CHRM3, CHST11, CHST2, CHST3, CIC, CIDEB, CISD1, CKLF-CMTM1, CKS1B, CLSTN1, CLVS1, CNBP, CNN3, CNNM2, CNOT9, CNTN6, CNTNAP5, COA3, COL11A1, COL12A1, COL18A1, COL23A1, COL27A1, COL4A1, COL4A2, COL5A1, COL5A3, COL6A2, COL6A3, COMMD3-BMI1, COMMD6, COPS3, COPS9, COPZ1, CORIN, CORO7-PAM16, COX5A, COX6A1, COX6B1, COX7A2, COX7B, COXFA4, CPA6, CPEB3, CPNE4, CPT1A, CREBBP, CRIM1, CRIP1, CRIPT, CRLF1, CROCC, CSF1R, CSMD1, CSNK1G1, CSNK2A2, CSPG4, CST3, CSTB, CTBP1, CTNNB1, CTNND1, CTR9, CTSE, CTSZ, CUTA, CUX1, CXCL12, CYB561D2, CYC1, DAB1, DAB2IP, DACH2, DAD1, DBI, DBN1, DCHS1, DCLK1, DEGS2, DGCR6L, DGKG, DGKI, DGKZ, DHFR, DHX38, DIP2C, DIPK1A, DIRAS3, DISC1, DLG1, DLG2, DLG4, DLGAP1, DMTN, DNAJC25-GNG10, DNAJC8, DNM2, DNM3, DOCK1, DOCK4, DPM3, DRC9, DSCAM, DSCAML1, DSP, DST, DTWD2, DTYMK, DUT, DVL3, DYNLRB1, ECSCR, EEF1A1, EEF1G, EEF2, EFNA2, EFNA4, EFNB2, EGFL8, EGR1, EHBP1, EHBP1L1, EHD2, EIF1AY, EIF2S3, EIF3A, EIF3C, EIF3CL, EIF3K, EIF4A1, EIF4G1, EIF5A, ELL2, ELN, ELOC, ELOF1, EMILIN1, ENO1, ENO3, ENY2, EP300, EP400, EPB41L2, EPHA1, EPHA5, EPHA6, ERBB4, ERC1, ERF, ERH, ERO1A, ESPN, ESR2, EVA1B, EVI5L, EVL, EXOSC8, EXT1, EYS, FAHD1, FAM156A, FAM156B, FAM171A2, FAM209A, FANCD2OS, FASTKD4, FAT1, FAT4, FAU, FBRS, FBXL15, FBXL7, FDFT1, FER1L6, FEZ2, FGD5, FILIP1, FILIP1L, FKBP1B, FKBP9, FLNA, FLT4, FLVCR2, FLYWCH2, FMC1-LUC7L2, FMNL3, FMO5, FN1, FOSL2, FOXN3, FOXP1, FPGT-TNNI3K, FRS3, FSCN3, FSIP1, FURIN, FXYD6-FXYD2, GAB2, GABARAP, GABBR2, GALNT10, GAMT, GAPDH, GAREM1, GCAT, GCNT3, GCSH, GDF9, GET1-SH3BGR, GFOD1, GIMAP1-GIMAP5, GIPC2, GLT8D2, GMFB, GNAI2, GNG5, GNGT1, GOLGA2, GOLGA3, GOLGA8A, GOLGA8B, GOLGB1, GP1BB, GPA33, GPC3, GPR22, GPS2, GPX1, GRAPL, GRIA2, GRIK2, GRIP1, GRM7, GSTM1, GSTM3, GSTM5, GSTP1, GTF2A2, GTF2H5, GTF2I, GTF2IRD1, GTF2IRD2, GTF2IRD2B, GUCY1A1, H2AC25, H3-3A, H3-3B, H3-5, H4C3, HADHB, HAUS1, HBE1, HBG2, HBM, HCRTR1, HDGFL2, HDLBP, HECTD3, HECTD4, HEG1, HERC1, HEY2, HFM1, HINT1, HIP1, HIRA, HMGB1, HMGN1, HNRNPA1, HNRNPA1L2, HNRNPAB, HNRNPH1, HNRNPUL1, HNRNPUL2, HOOK2, HOXB3, HOXC4, HPSE2, HRC, HS3ST4, HS6ST3, HSBP1, HSD17B10, HSP90B1, HSPA1B, HSPA2, HSPA8, HSPB1, HSPD1, HSPE1-MOB4, HSPG2, HTD2, HTRA1, HTT, HYI, ICE1, ID3, IFI6, IFITM1, IFITM2, IFITM3, IFNAR2, IFNAR2-IL10RB, IFRD2, IGF2, IGF2R, IGFBP2, IGFBP7, IGLON5, IGSF11, IL16, IL1RAPL1, IL4I1, IL6ST, ILK, IMMP2L, INHA, INHBA, INKA2, INO80B, INS-IGF2, IQCJ-SCHIP1, IQCM, ISCA2, ISY1-RAB43, ITGA1, ITGA11, ITGB3, ITPKB, ITPR1, ITPR2, ITPR3, ITSN2, JAZF1, JMJD1C, JMY, JSRP1, JUN, KAT6A, KCNB1, KCNIP1, KCNIP4, KCNJ10, KCNQ1, KCTD12, KCTD2, KDM6B, KHSRP, KIAA1217, KIAA1671, KIF13A, KIF1C, KIF21B, KIF5C, KMT2B, KMT2D, L3MBTL1, L3MBTL4, LAGE3, LAMA4, LAMA5, LAMTOR2, LAMTOR5, LAPTM4A, LASP1, LDB1, LDHA, LDLRAD2, LDLRAD4, LEPR, LGALS1, LHFPL3, LIMS3, LIMS4, LINGO1, LINGO2, LMO7, LNX2, LOC112694756, LOC122455342, LOC127814297, LOC128125822, LOC128706665, LOC128706666, LPP, LRP1B, LRRC37A, LRRC37A2, LRRC37A3, LRRC59, LRRC75A, LRRTM4, LRTOMT, LSM4, LSM5, LSM7, LTAP1, LTBP1, LTBP3, LTBP4, LUC7L2, LUC7L3, MACF1, MAD2L1, MAGED2, MAGED4, MAGED4B, MAGI1, MAGOHB, MAML3, MAMLD1, MAP1A, MAP2, MAP3K15, MAP4K4, MAP7D1, MARCKS, MARK4, MAST4, MAZ, MCRS1, MDC1, MDK, MDP1, MECOM, MED13L, MEIKIN, MEST, METTL1, METTL17, METTL26, MEX3A, MFSD2B, MGRN1, MICAL1, MIF, MINK1, MKI67, MMP2, MN1, MORF4L1, MORF4L2, MPDU1, MPLKIP, MPRIP, MPV17, MPV17L2, MRPL20, MRPL34, MRPL53, MRPS12, MRPS21, MRPS27, MSI2, MSN, MT1H, MTA1, MTCP1, MTUS2, MXD3, MYH10, MYH11, MYH9, MYL12A, MYL6, MYL6B, MYO18A, MYO18B, MYO1D, MYO9B, MZT1, NAIP, NALF1, NASP, NAV2, NAXE, NBEAL2, NBPF10, NBPF12, NBPF14, NBPF19, NBPF26, NBPF9, NCBP2AS2, NCF1, NCK2, NCKAP5, NCOR2, NDE1, NDEL1, NDRG1, NDST2, NDUFA1, NDUFA13, NDUFA3, NDUFA7, NDUFAB1, NDUFAF3, NDUFAF4, NDUFB1, NDUFB2, NDUFB3, NDUFB7, NDUFC2-KCTD14, NDUFS8, NEDD8-MDP1, NEIL2, NES, NEU1, NEXN, NFE2L1, NFIB, NFIC, NFKB2, NFYB, NGF, NHERF2, NHP2, NIN, NKAIN2, NKIRAS1, NLGN1, NLGN4Y, NLK, NME1, NME1-NME2, NMNAT3, NOMO1, NOMO3, NOSIP, NOTCH1, NOTCH2NLA, NOVA1, NPAS2, NPAS3, NPC2, NPIPA1, NPIPA2, NPIPA3, NPIPA5, NPIPA7, NPIPA8, NPIPA9, NPIPB12, NPIPB13, NPIPB4, NPIPB5, NPIPB6, NPIPB7, NPIPB8, NPIPB9, NPLOC4, NPR1, NRG3, NRXN1, NRXN2, NRXN3, NTN4, NTN5, NTRK3, NUCB1, NUCLEOLIN, NUDT4, NUDT4B, NUMA1, NUSAP1, OAZ1, OLFML2A, OLFML2B, OOEP, OR2A42, OR51B2, OR51B4, OR51B5, OR51B6, ORMDL1, OST4, OSTC, OVCA2, OVOL2, OXA1L, P3R3URF-PIK3R3, PACS1, PALM, PALM2AKAP2, PAPSS2, PARD3, PARD3B, PARK7, PARM1, PARP10, PATJ, PBX2, PCBP1, PCDH1, PCDH11Y, PCDH15, PCDH7, PCDH9, PCDHGA1, PCDHGA11, PCDHGA12, PCDHGA2, PCDHGA3, PCDHGA4, PCDHGA5, PCDHGA6, PCDHGA7, PCDHGA8, PCDHGA9, PCDHGB1, PCDHGB2, PCDHGB3, PCDHGB4, PCDHGB5, PCDHGB6, PCDHGB7, PCDHGC5, PCSK7, PDCD5, PDE3A, PDE4D, PDGFC, PDZD11, PDZRN3, PDZRN4, PEAK1, PEDS1-UBE2V1, PEX39, PFDN5, PFN1, PGK1, PGM5, PHB2, PHKG1, PHRF1, PIEZO1, PIGBOS1, PIGM, PIGY, PIK3R1, PIK3R2, PIN4, PIP5K1B, PIP5K1C, PIPOX, PITPNC1, PKD1, PKNOX2, PLAGL1, PLBD2, PLCB1, PLCE1, PLCG1, PLCL1, PLCL2, PLEC, PLEKHA6, PLEKHA7, PLEKHH2, PLN, PLVAP, PLXDC1, PLXNA2, PLXND1, PMF1, PMF1-BGLAP, PNN, PNRC2, PODXL, POLD2, POLR2A, POLR2E, POLR2G, POLR2J2, POLR2J3, POLR2K, POM121, POMP, PP2D1, PPA1, PPAN-P2RY11, PPDPF, PPIA, PPP1CB, PPP1R12B, PPP1R15A, PPP1R18, PPP2R2C, PPP5C, PPP6R3, PRADC1, PRC1, PRDM16, PRDM6, PRDX1, PRDX2, PRDX3, PRDX4, PRDX6, PRELID1, PRELID2, PRELID3B, PREX1, PRH1, PRICKLE2, PRICKLE4, PRKCSH, PRKG1, PRKN, PRMT8, PROX2, PRPF38B, PRPF39, PRPF40B, PRR12, PRR29, PRR5-ARHGAP8, PRRC2A, PRRC2C, PSAP, PSMA2, PSMA7, PSMA8, PSMB4, PSMB5, PSMD11, PTBP2, PTCD1, PTGES3L-AARSD1, PTMS, PTP4A1, PTPN23, PTPRB, PTPRD, PTPRE, PTPRG, PTPRM, PTPRS, PTRHD1, PXDN, PXDNL, RAB34, RABL6, RACK1, RAD9B, RALGPS1, RAN, RANBP9, RAP1GAP, RAP1GDS1, RAPGEF1, RAPGEF6, RASA4, RASA4B, RASAL1, RBAK-RBAKDN, RBFOX1, RBFOX2, RBM14-RBM4, RBM15B, RBM25, RBMS3, RBP1, RBX1, RCN2, RECQL4, REDIC1, RELN, REN, RERE, RGPD1, RGPD2, RGPD3, RGPD4, RGPD5, RGPD6, RGPD8, RGS11, RHOA, RILPL1, RIPOR2, RMND5B, RNF111, RNF213, ROBO1, ROBO2, ROCK1, ROCK2, ROMO1, ROR1, RORA, RPL10, RPL10A, RPL11, RPL12, RPL13, RPL13A, RPL14, RPL15, RPL17, RPL17-C18orf32, RPL18, RPL18A, RPL19, RPL23, RPL24, RPL27, RPL27A, RPL28, RPL29, RPL3, RPL30, RPL31, RPL32, RPL34, RPL35, RPL35A, RPL36, RPL36A, RPL36A-HNRNPH2, RPL39, RPL4, RPL41, RPL5, RPL7, RPL7A, RPL8, RPL9, RPLP0, RPLP1, RPP25L, RPP30, RPS10-NUDT3, RPS11, RPS13, RPS14, RPS15, RPS17, RPS18, RPS20, RPS21, RPS24, RPS25, RPS26, RPS27, RPS27A, RPS27L, RPS29, RPS3, RPS3A, RPS4X, RPS5, RPS6, RPS6KA2, RPS7, RPS8, RPS9, RPSA, RRBP1, RRM2, RSPH10B, RSPH10B2, RYR2, S100A16, SAFB2, SAMD1, SAMD14, SAMD4B, SAP30, SARNP, SART1, SAXO1, SBF1, SBF2, SCAMP3, SCLT1, SDC3, SDCBP, SDHAF1, SDK1, SEC61B, SELENOW, SEMA3G, SEMA5A, SEMA5B, SEPTIN4, SEPTIN5, SERF1A, SERF1B, SERF2, SERINC4, SETD5, SF3B2, SF3B6, SFR1, SFRP4, SFSWAP, SGSM3, SH3D19, SH3KBP1, SH3RF3, SHC4, SIRT2, SIVA1, SKI, SLC12A2, SLC22A10, SLC22A23, SLC23A1, SLC25A11, SLC25A12, SLC25A21, SLC25A37, SLC25A39, SLC25A5, SLC25A6, SLC26A3, SLC26A7, SLC35F3, SLC45A4, SLC4A1, SLC5A10, SLC5A2, SLC8A1, SLCO3A1, SLCO5A1, SLIT2, SLIT3, SLK, SLX1A, SMAD6, SMARCA2, SMARCA4, SMARCC2, SMC1A, SMCR8, SNAI1, SNED1, SNRNP70, SNRPB, SNRPC, SNRPD1, SNRPD2, SNRPE, SNTB1, SNTG1, SNU13, SNURF, SNX22, SNX32, SOFU1, SORCS2, SORCS3, SOX11, SOX17, SOX5, SPAG6, SPATA21, SPCS1, SPDYA, SPDYE6, SPIRE1, SPRED1, SPSB3, SPTA1, SPTB, SPTBN1, SRCAP, SRGAP2, SRGAP2B, SRGAP2C, SRP14, SRP9, SRRM2, SRRM5, SRRT, SRSF6, SSBP2, SSR2, ST20-MTHFS, ST7, STAG1, STAMBPL1, STARD13, STARD3NL, STAT2, STEAP1B, STK10, STK24, STK32B, STK38L, STON1-GTF2A1L, STPG2, STRADA, STRAP, STXBP5L, SUB1, SULF1, SUMF2, SUMO1, SUMO2, SUN2, SUPT6H, SYN1, SYNC, SYNE1, SYNJ2, SYNJ2BP-COX16, SYNPO, SYPL1, TAF10, TAF15, TANC2, TAOK3, TBC1D22A, TBC1D28, TBL1X, TBX1, TCAF1, TCEAL8, TCF20, TCOF1, TDRP, TENM4, TEX22, TGFB1, TGIF2-RAB5IF, TH, THAP5, THBS1, THRA, THRB, THSD4, THSD7A, TIAL1, TIAM2, TIMM13, TIMM17A, TIMM23, TIMM8B, TIMMDC1, TINCR, TJP2, TLE5, TLN1, TMED7-TICAM2, TMEM11, TMEM128, TMEM132B, TMEM132C, TMEM132D, TMEM14C, TMEM216, TMEM230, TMEM258, TMEM259, TMEM35B, TMEM42, TMEM50B, TMEM88, TMEM91, TMOD1, TMSB10, TMSB15B, TMSB15C, TMSB4X, TMUB2, TNIP1, TNRC18, TOMM22, TOMM34, TOMM6, TOP1, TOX2, TP53I11, TPBGL, TPI1, TPR, TPRKB, TPTEP2-CSNK1E, TRA2A, TRABD2A, TRAPPC2B, TRAPPC2L, TRAPPC6A, TRIAP1, TRIM39-RPP21, TRIM6-TRIM34, TRIM73, TRIO, TRIOBP, TRMT10C, TRMT112, TRPC6, TRPM3, TRRAP, TSHZ2, TSPAN16, TSPAN18, TSPYL1, TSTD1, TTC28, TTYH3, TUBA1A, TULP3, TVP23C-CDRT4, TXN, TXNDC5, TXNDC9, TXNRD1, UACA, UBA52, UBA6, UBALD1, UBE2L6, UBE2N, UBL5, UFC1, UNC13C, UNC45B, UNC5D, UPF3B, UPK3BL1, UPK3BL2, UQCC4, UQCR10, UQCR11, UQCRC1, UQCRH, URGCP-MRPS24, UTRN, UTY, VAMP5, VARS2, VASH1, VDAC2, VIPR2, VMA22, VMP1, VPS26A, VPS4A, VTN, WASHC1, WBP2NL, WDR38, WDR47, WDR54, WDR83, WDR83OS, WSB2, XRCC6, XRRA1, YBX1, YWHAE, YWHAZ, ZACN, ZBED6, ZBTB7A, ZC3H11A, ZC3H7B, ZFAND3, ZFHX3, ZFP41, ZFP91, ZFPM1, ZIM2, ZMIZ1, ZMYM4, ZNF177, ZNF276, ZNF318, ZNF432, ZNF512B, ZNF559-ZNF177, ZNF592, ZNF629, ZNF70, ZNF804B, ZNF853, ZNG1C, ZNHIT1, ZRANB3, ZSWIM4, ZSWIM6, ZSWIM8, ZWINT
Column: develop-150-201972-TableS2.xlsx-Sheet1-Genes_found_in_each_pattern_of_dynamic_expression_across_CS13_-_CS17_Ventral_Inner
Caption: Click here for additional data file

Genes (1425): ABCA12, ABCF2-H2BK1, ABHD17A, ABI1, ACAT2, ACIN1, ACSBG1, ACSS3, ACTA2, ACTC1, ACTL6A, ACTN1, ACTN4, ACYP1, ADARB2, ADCY4, ADGRA2, ADGRE3, ADH1B, ADORA2A, AFAP1L1, AFDN, AFMID, AGAP1, AGBL4, AGRN, AGTPBP1, AHNAK, AHRR, AIF1, AK2, AKAP12, AKAP6, AKAP8L, AKR1B1, ALDH16A1, ALDOA, ALKBH7, ALPK1, ALPK3, ANAPC11, ANK1, ANK2, ANKDD1A, ANKHD1, ANKHD1-EIF4EBP3, ANKRD11, ANKRD12, ANKRD28, ANKRD30B, ANKRD30BL, ANKRD36B, ANKRD61, ANKS1B, ANKUB1, ANOS1, ANTXR1, ANXA2, AP2S1, AP3D1, APLP2, APOO, APP, APPL1, APRT, ARF4, ARHGAP26, ARHGDIA, ARHGDIB, ARHGDIG, ARHGEF12, ARHGEF35, ARID1A, ARL10, ARL14EPL, ARL15, ARL17A, ARL4D, ARL6IP1, ARL6IP4, ARL6IP6, ARMH4, ARPC4, ARPC4-TTLL3, ARPIN-AP3S2, ASB14, ASCL2, ASIC2, ASIP, ATF3, ATF7-NPFF, ATG10, ATIC, ATN1, ATOX1, ATP13A3, ATP2B3, ATP5F1A, ATP5F1C, ATP5F1E, ATP5MC2, ATP5MF-PTCD1, ATP5MJ, ATP5MK, ATP5PD, ATP5PO, ATP6V0B, ATP6V0C, ATP6V1C2, ATP6V1G1, ATP8B1, ATRAID, AURKB, AUTS2, AXL, B2M, B3GNT4, BAG4, BAHCC1, BAIAP2L1, BAZ1B, BAZ2A, BBLN, BBS1, BCAP29, BCAS2, BCL10, BCL2L14, BCL2L2-PABPN1, BCL9L, BCOR, BEST1, BEX4, BEX5, BIVM-ERCC5, BLOC1S2, BMP2K, BMP6, BOD1L1, BOLA2, BOLA2-SMG1P6, BRD4, BRK1, BTF3, BTG2, BUB3, C11orf65, C12orf57, C12orf60, C18orf32, C19orf53, C1orf105, C1orf174, C1orf56, C3orf49, C4orf51, C9, CA10, CACNA1C, CACNA2D3, CADM2, CALML4, CAND2, CAPN12, CAPZA1, CAVIN1, CBL, CBR4, CBX3, CCDC144A, CCDC158, CCDC30, CCDC39, CCDC80, CCDC85A, CCDC85C, CCDC9, CCNB1IP1, CCNG1, CCNYL1, CCSER1, CCT7, CCZ1, CD24, CD63, CD72, CD93, CD96, CDC26, CDC37, CDC42, CDC42BPA, CDC42BPB, CDC42SE1, CDH4, CDK11A, CDK11B, CDK14, CDK4, CDK5RAP3, CDKN1C, CDYL, CENPX, CEP170B, CEP295NL, CEP350, CFAP298-TCP10L, CFAP68, CFI, CFL1, CGNL1, CHADL, CHCHD5, CHD1L, CHD2, CHD3, CHD4, CHMP4A, CHRM3, CHST11, CHST2, CHST3, CIC, CIDEB, CISD1, CKLF-CMTM1, CKS1B, CLN3, CLSTN1, CLVS1, CNBP, CNN3, CNNM2, CNOT9, CNTN6, CNTNAP5, COA3, COL11A1, COL12A1, COL18A1, COL23A1, COL27A1, COL4A1, COL4A2, COL5A1, COL5A3, COL6A2, COL6A3, COMMD3-BMI1, COMMD6, COMMD7, COPS3, COPS9, COPZ1, CORIN, CORO7-PAM16, COX5A, COX6A1, COX6B1, COX7A2, COX7B, COXFA4, CPA6, CPEB3, CPNE4, CPT1A, CREBBP, CRIM1, CRIP1, CRIPT, CRLF1, CROCC, CSF1R, CSMD1, CSNK1G1, CSNK2A2, CSPG4, CST3, CSTB, CTBP1, CTNNB1, CTNND1, CTR9, CTSE, CTSZ, CUTA, CUX1, CXCL12, CYB561D2, CYC1, DAB1, DAB2IP, DACH2, DAD1, DBI, DBN1, DCHS1, DCLK1, DEGS2, DET1, DGCR6L, DGKG, DGKI, DGKZ, DHFR, DHX38, DIP2C, DIPK1A, DIRAS3, DISC1, DLG1, DLG2, DLG4, DLGAP1, DMTN, DNAJC25-GNG10, DNAJC8, DNM2, DNM3, DOCK1, DOCK4, DPM3, DRC9, DSCAM, DSCAML1, DSP, DST, DTWD2, DTYMK, DUT, DVL3, DYNLRB1, ECSCR, EEF1A1, EEF1G, EEF2, EFNA2, EFNA4, EFNB2, EGFL8, EGR1, EHBP1, EHBP1L1, EHD2, EIF1AY, EIF2S3, EIF3A, EIF3C, EIF3CL, EIF3K, EIF4A1, EIF4G1, EIF5A, ELL2, ELN, ELOC, ELOF1, EMILIN1, ENO1, ENO3, ENY2, EP300, EP400, EPB41L2, EPHA1, EPHA5, EPHA6, ERBB4, ERC1, ERF, ERH, ERO1A, ESPN, ESR2, EVA1B, EVI5L, EVL, EXOSC8, EXT1, EYS, FAHD1, FAM156A, FAM156B, FAM171A2, FAM209A, FANCD2OS, FASTKD4, FAT1, FAT4, FAU, FBRS, FBXL15, FBXL7, FBXO10, FDFT1, FER1L6, FEZ2, FGD5, FILIP1, FILIP1L, FKBP1B, FKBP9, FLNA, FLT4, FLVCR2, FLYWCH2, FMC1-LUC7L2, FMNL3, FMO5, FN1, FOSL2, FOXN3, FOXP1, FPGT-TNNI3K, FRS3, FSCN3, FSIP1, FURIN, FXYD6-FXYD2, GAB2, GABARAP, GABBR2, GALNT10, GAMT, GAPDH, GAREM1, GCAT, GCNT3, GCSH, GDF9, GET1-SH3BGR, GFOD1, GIMAP1-GIMAP5, GIPC2, GLT8D2, GMFB, GNAI2, GNG5, GNGT1, GOLGA2, GOLGA3, GOLGA8A, GOLGA8B, GOLGB1, GP1BB, GPA33, GPC3, GPR22, GPS2, GPX1, GRAPL, GRIA2, GRIK2, GRIP1, GRM7, GSTM1, GSTM3, GSTM5, GSTP1, GTF2A2, GTF2H5, GTF2I, GTF2IRD1, GTF2IRD2, GTF2IRD2B, GUCY1A1, H2AC18, H2AC19, H2AC25, H3-3A, H3-3B, H3-5, H4C3, HADHB, HAUS1, HBE1, HBG2, HBM, HCRTR1, HDGFL2, HDLBP, HECTD3, HECTD4, HEG1, HERC1, HEY2, HFM1, HINT1, HIP1, HIRA, HMGB1, HMGN1, HNRNPA1, HNRNPA1L2, HNRNPAB, HNRNPH1, HNRNPUL1, HNRNPUL2, HOOK2, HOXB3, HOXC4, HPSE2, HRC, HS3ST4, HS6ST3, HSBP1, HSD17B10, HSP90B1, HSPA1B, HSPA2, HSPA8, HSPB1, HSPD1, HSPE1-MOB4, HSPG2, HTD2, HTRA1, HTT, HYI, ICE1, ID3, IFI6, IFITM1, IFITM2, IFITM3, IFNAR2, IFRD2, IGF2, IGF2R, IGFBP2, IGFBP7, IGLON5, IGSF11, IL16, IL1RAPL1, IL4I1, IL6ST, ILK, IMMP2L, INHA, INHBA, INKA2, INO80B, INS-IGF2, IQCM, ISCA2, ISY1-RAB43, ITGA1, ITGA11, ITGB3, ITPKB, ITPR1, ITPR2, ITPR3, ITSN2, JAZF1, JMJD1C, JMY, JSRP1, JUN, KAT6A, KCNB1, KCNIP1, KCNIP4, KCNJ10, KCNQ1, KCTD12, KCTD2, KDM6B, KHSRP, KIAA1217, KIAA1671, KIF13A, KIF1C, KIF21B, KIF5C, KMT2B, KMT2D, L3MBTL1, L3MBTL4, LAGE3, LAMA4, LAMA5, LAMTOR2, LAMTOR5, LAPTM4A, LASP1, LDB1, LDHA, LDLRAD2, LDLRAD4, LEPR, LGALS1, LHFPL3, LIMS3, LIMS4, LINGO1, LINGO2, LMO7, LNX2, LOC112694756, LPP, LRP1B, LRRC37A, LRRC37A2, LRRC37A3, LRRC57, LRRC59, LRRC75A, LRRTM4, LRTOMT, LSM4, LSM5, LSM7, LTAP1, LTBP1, LTBP3, LTBP4, LUC7L2, LUC7L3, MACF1, MAD2L1, MAGED2, MAGED4, MAGED4B, MAGI1, MAGOHB, MAML3, MAMLD1, MAP1A, MAP2, MAP3K15, MAP4K4, MAP7D1, MARCKS, MARK4, MAST4, MATR3, MAZ, MCRS1, MDC1, MDK, MDP1, MECOM, MED13L, MEIKIN, MEST, METTL1, METTL17, METTL26, MEX3A, MFSD2B, MGRN1, MICAL1, MIF, MINK1, MKI67, MMP2, MN1, MORF4L1, MORF4L2, MPDU1, MPLKIP, MPRIP, MPV17, MPV17L2, MRPL20, MRPL34, MRPL53, MRPS12, MRPS21, MRPS27, MSANTD3-TMEFF1, MSI2, MSN, MT-ATP6, MT-ATP8, MT-CO2, MT-ND5, MT-ND6, MT1H, MTA1, MTCP1, MTUS2, MXD3, MYH10, MYH11, MYH9, MYL12A, MYL6, MYL6B, MYO18A, MYO18B, MYO1D, MYO9B, MZT1, NAIP, NALF1, NASP, NAV2, NAXE, NBEAL2, NBL1, NBPF10, NBPF12, NBPF14, NBPF19, NBPF26, NBPF9, NCBP2AS2, NCF1, NCK2, NCKAP5, NCOR2, NDE1, NDEL1, NDRG1, NDST2, NDUFA1, NDUFA13, NDUFA3, NDUFA7, NDUFAB1, NDUFAF3, NDUFAF4, NDUFB1, NDUFB2, NDUFB3, NDUFB7, NDUFC2-KCTD14, NDUFS8, NEDD8-MDP1, NEIL2, NES, NEU1, NEXN, NFE2L1, NFIB, NFIC, NFKB2, NFYB, NGF, NHERF2, NHP2, NIN, NKAIN2, NKIRAS1, NLGN1, NLGN4Y, NLK, NME1, NME1-NME2, NMNAT3, NOMO1, NOMO2, NOMO3, NOSIP, NOTCH1, NOTCH2NLA, NOVA1, NPAS2, NPAS3, NPC2, NPIPA1, NPIPA2, NPIPA3, NPIPA5, NPIPA7, NPIPA8, NPIPB12, NPIPB13, NPIPB3, NPIPB4, NPIPB5, NPIPB6, NPIPB8, NPIPB9, NPLOC4, NPR1, NRG3, NRXN1, NRXN2, NRXN3, NTN4, NTN5, NTRK3, NUCB1, NUCLEOLIN, NUDT4, NUDT4B, NUMA1, NUSAP1, OAZ1, OLFML2A, OLFML2B, OOEP, OR2A42, OR51B2, OR51B4, OR51B5, OR51B6, ORMDL1, OST4, OSTC, OVCA2, OVOL2, OXA1L, P3R3URF-PIK3R3, PACS1, PALM, PALM2AKAP2, PAPSS2, PARD3, PARD3B, PARK7, PARL, PARM1, PARP10, PATJ, PBX2, PCBP1, PCDH1, PCDH11Y, PCDH15, PCDH7, PCDH9, PCDHGA1, PCDHGA11, PCDHGA12, PCDHGA2, PCDHGA3, PCDHGA4, PCDHGA5, PCDHGA6, PCDHGA7, PCDHGA8, PCDHGA9, PCDHGB1, PCDHGB2, PCDHGB3, PCDHGB4, PCDHGB5, PCDHGB6, PCDHGB7, PCDHGC5, PCSK7, PDCD5, PDE11A, PDE3A, PDE4D, PDE8B, PDGFC, PDZD11, PDZRN3, PDZRN4, PEAK1, PEDS1-UBE2V1, PEX39, PFDN5, PFN1, PGK1, PGM5, PHB2, PHKG1, PHRF1, PIEZO1, PIGBOS1, PIGM, PIGY, PIK3R1, PIK3R2, PIN4, PINX1, PIP5K1B, PIP5K1C, PIPOX, PITPNC1, PKD1, PKNOX2, PLAGL1, PLBD2, PLCB1, PLCE1, PLCG1, PLCL1, PLCL2, PLEC, PLEKHA6, PLEKHA7, PLEKHH2, PLN, PLVAP, PLXDC1, PLXNA2, PLXND1, PMF1, PMF1-BGLAP, PNN, PNRC2, PODXL, POLD2, POLR2A, POLR2E, POLR2G, POLR2J2, POLR2J3, POLR2K, POM121, POMP, PP2D1, PPA1, PPAN-P2RY11, PPDPF, PPIA, PPP1CB, PPP1R12B, PPP1R15A, PPP1R18, PPP2R2C, PPP5C, PPP6R3, PRADC1, PRC1, PRDM16, PRDM6, PRDX1, PRDX2, PRDX3, PRDX4, PRDX6, PRELID1, PRELID2, PRELID3B, PREX1, PRH1, PRICKLE2, PRICKLE4, PRKCSH, PRKG1, PRKN, PRMT8, PRORP, PROX2, PRPF38B, PRPF39, PRPF40B, PRR12, PRR29, PRR5-ARHGAP8, PRRC2A, PRRC2C, PSAP, PSMA2, PSMA7, PSMA8, PSMB4, PSMB5, PSMD11, PTBP2, PTCD1, PTGES3L-AARSD1, PTMS, PTP4A1, PTPN23, PTPRB, PTPRD, PTPRE, PTPRG, PTPRM, PTPRS, PTRHD1, PXDN, PXDNL, RAB34, RABL6, RACK1, RAD9B, RALGPS1, RAN, RANBP9, RAP1GAP, RAP1GDS1, RAPGEF1, RAPGEF6, RASA4, RASA4B, RASAL1, RBAK-RBAKDN, RBFOX1, RBFOX2, RBM14-RBM4, RBM15B, RBM25, RBM27, RBMS3, RBP1, RBX1, RCN2, RECQL4, REDIC1, RELN, REN, RERE, RFLNA, RGPD1, RGPD2, RGPD3, RGPD4, RGPD5, RGPD6, RGPD8, RGS11, RHOA, RILPL1, RIPOR2, RMND5B, RNF111, RNF213, RNF43, ROBO1, ROBO2, ROCK1, ROCK2, ROMO1, ROR1, RORA, RPL10, RPL10A, RPL11, RPL12, RPL13, RPL13A, RPL14, RPL15, RPL17, RPL17-C18orf32, RPL18, RPL18A, RPL19, RPL23, RPL24, RPL27, RPL27A, RPL28, RPL29, RPL3, RPL30, RPL31, RPL32, RPL34, RPL35, RPL35A, RPL36, RPL36A, RPL36A-HNRNPH2, RPL39, RPL4, RPL41, RPL5, RPL7, RPL7A, RPL8, RPL9, RPLP0, RPLP1, RPP25L, RPP30, RPS10-NUDT3, RPS11, RPS13, RPS14, RPS15, RPS17, RPS18, RPS20, RPS21, RPS24, RPS25, RPS26, RPS27, RPS27A, RPS27L, RPS29, RPS3, RPS3A, RPS4X, RPS5, RPS6, RPS6KA2, RPS7, RPS8, RPS9, RPSA, RRBP1, RRM2, RSPH10B, RSPH10B2, RYR2, S100A16, SAFB2, SAMD1, SAMD14, SAMD4B, SAP30, SARNP, SART1, SAXO1, SBF1, SBF2, SCAMP3, SCHIP1, SCLT1, SDC3, SDCBP, SDHAF1, SDK1, SEC61B, SELENOW, SEMA3G, SEMA5A, SEMA5B, SEPTIN4, SEPTIN5, SERF1A, SERF2, SERINC4, SETD5, SF3B2, SF3B6, SFR1, SFRP4, SFSWAP, SGSM3, SH3D19, SH3KBP1, SH3RF3, SHC4, SIRT2, SIVA1, SKI, SLC12A2, SLC22A10, SLC22A23, SLC23A1, SLC25A11, SLC25A12, SLC25A21, SLC25A37, SLC25A39, SLC25A5, SLC25A6, SLC26A3, SLC26A7, SLC35F3, SLC45A4, SLC4A1, SLC5A10, SLC5A2, SLC8A1, SLCO3A1, SLCO5A1, SLIT2, SLIT3, SLK, SLX1A, SMAD6, SMARCA2, SMARCA4, SMARCC2, SMC1A, SMCR8, SNAI1, SNED1, SNRNP70, SNRPB, SNRPC, SNRPD1, SNRPD2, SNRPE, SNTB1, SNTG1, SNU13, SNURF, SNX22, SNX32, SOFU1, SORCS2, SORCS3, SOX11, SOX17, SOX5, SPAG6, SPATA21, SPCS1, SPDYA, SPDYE6, SPIRE1, SPRED1, SPSB3, SPTA1, SPTB, SPTBN1, SRCAP, SRGAP2, SRGAP2B, SRGAP2C, SRP14, SRP9, SRRM2, SRRM5, SRRT, SRSF6, SSBP2, SSR2, ST20-MTHFS, ST6GALNAC6, ST7, STAG1, STAMBPL1, STARD13, STARD3NL, STAT2, STEAP1B, STK10, STK24, STK32B, STK38L, STON1-GTF2A1L, STPG2, STRADA, STRAP, STXBP5L, SUB1, SULF1, SUMF2, SUMO1, SUMO2, SUN2, SUPT6H, SYN1, SYNC, SYNE1, SYNJ2, SYNJ2BP-COX16, SYNPO, SYPL1, TAF10, TAF15, TANC2, TAOK3, TAS2R14, TBC1D22A, TBC1D28, TBL1X, TBX1, TCAF1, TCEAL8, TCF20, TCOF1, TDRP, TENM4, TEX22, TGFB1, TGIF2-RAB5IF, TH, THAP5, THBS1, THRA, THRB, THSD4, THSD7A, TIAL1, TIAM2, TIMM13, TIMM17A, TIMM23, TIMM8B, TIMMDC1, TINCR, TJP2, TLE5, TLN1, TMED7-TICAM2, TMEM11, TMEM128, TMEM132B, TMEM132C, TMEM132D, TMEM14C, TMEM216, TMEM230, TMEM258, TMEM259, TMEM35B, TMEM42, TMEM50B, TMEM88, TMEM91, TMOD1, TMSB10, TMSB15B, TMSB4X, TMUB2, TNIP1, TNRC18, TOMM22, TOMM34, TOMM6, TOP1, TOX2, TP53I11, TPBGL, TPI1, TPR, TPRKB, TPTEP2-CSNK1E, TRA2A, TRABD2A, TRAPPC2B, TRAPPC2L, TRAPPC6A, TRIAP1, TRIM39-RPP21, TRIM6-TRIM34, TRIM73, TRIO, TRIOBP, TRMT10C, TRMT112, TRPC6, TRPM3, TRRAP, TSHZ2, TSPAN16, TSPAN18, TSPYL1, TSTD1, TTC28, TTYH3, TUBA1A, TULP3, TUT1, TVP23C-CDRT4, TXN, TXNDC5, TXNDC9, TXNRD1, UACA, UBA52, UBA6, UBALD1, UBE2L6, UBE2N, UBL5, UFC1, UNC13C, UNC45B, UNC5D, UPF3B, UPK3BL1, UPK3BL2, UQCC4, UQCR10, UQCR11, UQCRC1, UQCRH, URGCP-MRPS24, UTRN, UTY, VAMP5, VARS2, VASH1, VDAC2, VIPR2, VMA22, VMP1, VPS26A, VPS4A, VTN, WASHC1, WBP2NL, WDR38, WDR47, WDR54, WDR83, WDR83OS, WSB2, XRCC6, XRRA1, YBX1, YWHAE, YWHAZ, ZACN, ZBED6, ZBTB7A, ZC3H11A, ZC3H7B, ZCWPW2, ZFAND3, ZFHX3, ZFP41, ZFP91, ZFPM1, ZIM2, ZMIZ1, ZMYM4, ZNF177, ZNF276, ZNF280D, ZNF318, ZNF432, ZNF512B, ZNF544, ZNF559-ZNF177, ZNF592, ZNF629, ZNF70, ZNF804B, ZNF853, ZNHIT1, ZRANB3, ZSWIM4, ZSWIM6, ZSWIM8, ZWINT
Column: develop-150-201972-TableS2.xlsx-Sheet1-Unnamed_7
Caption: Click here for additional data file

Paper: PMC10730088 (part 1 of 2)
